Paper: PMC5595282
Gene lists read by software from the paper's tables and supplementary files (Rummagene). Names were converted to human gene symbols, whatever the organism studied; row order is not kept.

Column: pmed.1002383.s004.xlsx-S3_Table-Unnamed_1; pmed.1002383.s003.xlsx-S2_Table-Unnamed_3; pmed.1002383.s006.xlsx-S5_Table-Unnamed_5
Caption: volume (MCV), or mean corpuscular hemoglobin (MCH), where available (S3 Fig, S2 Table and **S3 Table**)  Attenuation of glycated hemoglobin variant (HbA1c) effect size in association models conditioned on fasting glucose (FG), 2hr glucose (2hrGlu), hemoglobin level (Hb), mean corpuscular volume (MCV), and mean corpuscular hemoglobin (MCH) for the lead HbA1c-associated variants.(XLSX)  Click here for additional data file
Genes (53): FN3KRP, CERS2, ADCY5, SENP1, GCK, ARAP1, CNTN5, CDKAL1, S1PR3, FTO, CDH3, SLC30A8, MTNR1B, BET1L, USP4, SYF2, ATP11A, SPTA1, SOX30, FREM3, SLC20A2, SYN2, FADS2, HK1, KCNQ1, HFE, G6PD, KLF4, ATAD2B, G6PC2, PDX1, TCF7L2, FOXN2, KL, TMC6, MTAP, ANK1, FNDC3B, CDT1, SCRN3, ABO, MYO9B, CITED2, DGKB, GAS6, PHB2, FAM234A, ATXN2, TMEM79, MYB, ERAL1, TMPRSS6, SLC2A2
